Gene lists read by software from the paper's tables and supplementary files (Rummagene). Names were converted to human gene symbols, whatever the organism studied; row order is not kept.

Genes (7): HEY1, LTF, MTDH, NTRK2, PDK4, SPRY1, TLR3
Column: Table1.DOCX-0-gene

Paper: PMC11439783
